Paper: PMC6759656
Gene lists read by software from the paper's tables and supplementary files (Rummagene). Names were converted to human gene symbols, whatever the organism studied; row order is not kept.

Column: fendo-10-00615.nxml--Gene
Caption: be divided into three categories with respect to the variant frequency in the reads (**Table 2**)  Summary of NGS resultsVPS13DLDLRAD2SPENGPATCH4G6PC2MPRIPRYR1GNASCLCNKASMARCAD1PDE3AMTFMTPRPF8CCDC138FXR1CLEC1BATF4
Genes (17): CLCNKA, PDE3A, SMARCAD1, SPEN, LDLRAD2, MTFMT, G6PC2, VPS13D, CLEC1B, RYR1, CCDC138, GPATCH4, GNAS, PRPF8, ATF4, MPRIP, FXR1
